Source: Rummagene, which extracts columns of genes from supplementary tables. Genes are given as human symbols even where the study used another organism, and not in the table's order.

Genes (24): PIK3CG, MPO, RXRA, TP53, IFNG, AKR1C3, DNA2, F2, MAPK8, PLAU, ALOX5, ADRA1B, ADRB2, JUN, SOD1, MET, BCL2, NOS3, COL1A1, APP, GSTP1, CYP1A2, F3, EGF
Column: Table1.DOCX-0-Gene_names
Caption: Click here for additional data file

Paper: PMC8267469
